Paper: PMC12639566
Source: Rummagene, which extracts columns of genes from supplementary tables. Genes are given as human symbols even where the study used another organism, and not in the table's order.

Column: mmc1.pdf-3-Unnamed_0
Genes (9): PDE3B GNAQ ATP2A2 GNAI1 UBE2Q2 MON2 NAA15 OGFOD1 STT3B

Column: mmc1.pdf-5-CNP
Genes (9): CSNK2B BPI GSN PSMD14 BID PF4 S100A12 LGALS3 PSMD12

Column: mmc1.pdf-7-Unnamed_0
Genes (13): CYBRD1 PHB2 ARF6 OSBP2 AP2S1 CELSR3 PLXNB3 SLC16A1 HVCN1 TTLL5 HTR4 SVIP ATP2B4

Column: mmc1.pdf-9-RILP
Genes (30): CLTA TLCD4 PDCD10 ATP2A3 WDR91 ATG4A UBE4A HECTD3 USO1 RTN4 PURA TNPO2 SCAMP2 MAP2K3 DCAF11 SLC43A3 PYCR3 GLMN CPT1A PTGES3 WDR44 CUL1 PSMD8 CSNK1A1 RDH11 SLC25A5 CDK2 SMC4 PRPSAP1 COPS7B

Column: mmc1.pdf-10-ARMC8
Genes (29): ARIH2 RAB21 IPO13 GYPA TMCC2 SURF4 TMEM109 YIPF6 DCAF6 SCFD1 RHAG ACKR1 ATP2A2 MAP2K1 PPP2R5D DCTN1 TMEM245 APRT CIAO2A IPO11 WIPI2 MCTS1 RBX1 ITGB3 SEC22B MT-ATP6 AKAP7 KRT80 ATL3

Column: mmc1.pdf-11-SLC25A3
Genes (28): EEF1D PIK3R4 UBE3C TMCO1 PGRMC2 COPS7A GYPA VDAC3 FKBP4 G6PD RUVBL2 RAB11A UBXN1 PPP6C UNC13D PLEKHF2 CMTM5 APOL3 SCAMP4 WDR26 OTULIN EIF3D AP1B1 CISD2 PAK2 ATG7 CAD TBCB

Column: mmc1.pdf-12-Unnamed_0
Genes (31): VIPAS39 KDELR1 ETFA ENO1 FLG2 SEC61A2 CKAP5 HSD17B11 MRPS34 SPATA18 IST1 TMEM63B RPS17 GCA PGM2L1 YOD1 H2BC12 EXOC3 PPIAL4H CARHSP1 BPTF IGBP1 GP5 COPS2 RNF126 EIF4G1 ATP5F1C SEC62 APMAP MCM9 H3-3B

Column: mmc1.pdf-13-Unnamed_0
Genes (6): AGPAT5 TPO CNIH4 NPM1 OSBP2 ATP2B4
